Source: Rummagene, which extracts columns of genes from supplementary tables. Genes are given as human symbols even where the study used another organism, and not in the table's order.

Genes (7): HDAC2, HDAC3, HDAC4, HDAC5, RCC1, RCC2, SLC49A4
Column: CAS-115-2578.nxml-TABLE_1-Sample_ID

Paper: PMC11309925
